Paper: PMC10352330 (part 5 of 6)
Source: Rummagene, which extracts columns of genes from supplementary tables. Genes are given as human symbols even where the study used another organism, and not in the table's order.

Column: 41467_2023_39990_MOESM6_ESM.xlsx-Fig_S7d-Unnamed_16
Genes (2029): PPP1R12B SIAH2 ZMYM2 PKNOX1 SH2B3 CARNMT1 KDM6A TCEANC2 SNRPG WDR47 RBM25 GOLIM4 C10orf143 SUMO2 PIM1 ANP32E COPS7A MTCH2 SLC25A28 GMCL1 AHCTF1 PDP1 CDC14A CCNB1 TCF4 CCNC FBXO22 CGGBP1 SLC11A2 MALT1 PANK3 POU2F2 BUB3 STK10 MDM4 VPS50 FAM168B TMEM41B AGTPBP1 ITPR2 ME2 SLC25A33 TADA1 EIF1AX ARHGEF1 SLC30A1 ALDH16A1 TNFAIP8 TCAF2 DLD GMNN RAB8A USP20 CDC27 CAST CASP8AP2 GGA1 GTF3C2 LARP4B FAM168A MAP3K2 AASDH PUM2 ZNF783 TNKS SEC11A DRC8 TOP1 SAMTOR MTOR ULK4 TFG COQ7 ATP5MC1 KAZALD1 SPIN1 CD2AP EDEM3 CUL3 MOB4 PRPF39 METTL21A SP4 DRC3 PGP IP6K1 OSTC SENP1 UBE2G1 VCPKMT ABR ETV5 LATS1 AHCYL2 MBD2 SIX5 LRIF1 KDM1B EMD ATP8A1 PRPF19 NUFIP2 EIF1 PTBP1 INTS4 AKR1B1 PALS1 CUL4A SACK1D SCAF11 B3GALNT2 JPT1 FSTL3 SPTAN1 PPA2 CLASP2 ATXN3 ADAM17 RASGEF1B REV1 NOCT ZC3H13 FUZ ZFAND4 SEC22A TMEM168 NUDT17 TARBP1 ADISSP TNPO3 ARF6 SEH1L LTA4H LAP3 HIP1 SMURF1 P4HA1 TMEM126B KLHL27 SOD2 CD55 UBN2 RNF111 KATNB1 PCGF1 FAM20B HNRNPL BICD2 UBTD2 RPS15A SMG1 SEC61A2 PLK3 ARHGAP5 TTC14 SEL1L MTIF3 PISD ICE1 PCNP TMPO SMIM13 PSMA3 NDC1 ABCA5 PWWP2A ZNF672 HUWE1 HYCC1 FEM1C PRKAG1 CEP152 SERF2 RWDD1 HSPH1 OTUD5 FAF1 MCM7 NASP POU2F1 MSL2 SMARCD2 VCP RPL7L1 ISG20 ELMO1 CSDE1 SEC61B AKAP10 TFE3 RAB1A DAPP1 WDR6 HDIP1 COX14 ATF2 FCHSD2 DNAJC9 RB1CC1 GTF2E2 GABPA PAF1 KPNA5 GORASP2 OS9 TARS2 TICRR MAX IPO13 ZNF639 SRSF3 CNOT10 CLPB HNRNPC PEF1 HNRNPA0 IQUB ATP5MC2 TMC8 TMEM260 LYRM2 PNISR KMT5A SMIM20 CYTH2 CSNK1A1 ATR TESK2 RASA2 ZNF749 EVI5L MSANTD4 IKZF1 CENPC CNPY3 PRR14L TMED4 SYMPK RHOG ALDOA GINS4 JAKMIP2 DDX21 ZBTB35 GOLGA5 AZIN1 ARNT UBR2 PRKAR1A KLHL24 ZNF25 ZNRF2 RABGGTB TCF25 UCHL5 ACAP2 AMD1 IFT57 MET FBXO11 CCNA2 IZUMO4 UPF3A EGLN1 ARHGEF7 SCFD1 IBA57 CYP51A1 ANGEL2 AMMECR1L MGAT1 BAZ1B UVSSA CDKN2B SENP8 MAPKBP1 SERBP1 GOT1 MAD2L1 PGRMC2 PIAS4 KLHL8 PCIF1 TOE1 HAT1 CUL5 NAPA SPOUT1 RBM15B WDR89 HIF1A SLC4A7 TCEANC MCM6 EMB BIRC2 BRIX1 C12orf75 ZNF292 CHD9 COX18 PHF14 SPATS2 TRIM37 FAM174B ZCCHC7 POMZP3 MARK3 MTHFS CCDC6 COQ10A UFM1 SPCS1 SLC25A36 BRMS1L SLC71A1 CCNYL1 SPG11 LRP8 ILF2 RALGAPA1 SPRTN SPG21 ZNF33A ACTR2 FBXL4 DUSP12 HNRNPU EMC9 PRCC VGLL4 TMEM167A SRSF10 BCLAF1 LPIN2 NPM1 HCFC1 TIGD6 STAM2 ZNF44 INPP5F ROBO2 KLHL12 STN1 SMARCE1 ZNF519 COQ10B CWF19L2 ZNF296 VPS26C FNTA STAT2 LIX1L MAP3K9 PPP2R5C TMEM230 TFAM DCK SAXO6 ANKRD54 LRIG1 ATP5PO MBTPS1 RUBCN CEP192 PPOX SPAG7 MADD PSMD3 SREBF2 PTPN4 GGH MTA2 CDK4 PARK7 COG5 STXBP3 ZKSCAN5 JUN CNOT8 AMZ2 SIPA1L1 EEF1A1 MRPL15 CLASP1 PHKB CDNF MMS22L ORC2 DDX10 ZDHHC5 NPTN CDK8 ERGIC3 INPP5K SP3 RBBP5 GRK5 RTTN UBE2I JUNB MAP9 C16orf46 ABCD3 NFIA IQGAP1 OSGIN2 TMEM38B TRIM23 SNRPD1 ZFYVE1 TMEM106B ETFBKMT NHEJ1 ATL3 KRAS ABHD3 ZNF397 PCDH9 CETN3 RABEPK LYRM7 PFKFB4 TMEM245 BNIP2 LAMTOR4 GEN1 RTN4 KBTBD8 SH2B1 MYCBP2 AP2S1 SIVA1 ANKRD10 ZBTB6 AIFM1 QRICH1 ZDHHC12 FBXW11 CTDSPL2 MNT PEX2 ITSN1 NFYC VPS4B INSM2 GEMIN8 TTC32 VKORC1L1 CLSPN CLCN4 DNM2 SLC35A3 NADK2 MAPK6 GET4 LMBR1L ASXL2 OTX1 RUMY3 MSH6 RPS19BP1 GATAD2A SLC35B4 STT3A SECISBP2L ZDHHC17 WDR75 C11orf65 ATP5PD SLC35F5 METTL9 PSMG1 RBSN CXXC1 PSMC4 SMAD4 HNRNPH3 BCL2L1 EEPD1 ZNF614 TLE4 RHEBL1 CDR2 RPS19 CHMP7 DNAJB1 FDFT1 SMPD3 DNPEP HMGB2 MCTP2 CCDC171 MAPRE2 FBXO24 CDK2AP2 PARP15 MAML3 SCAI WDR19 STX12 KBTBD2 HDAC2 SSH2 ANGEL1 TOR1AIP1 WDR17 ASH2L PIAS1 RIC1 DHTKD1 RDH14 TBC1D23 CARD19 FAM76A PMS1 CDC5L LONRF1 MLLT10 DBF4 FOSL2 COPS5 RINT1 RABEP2 PCCB TMEM70 TUBB3 TMUB2 SPRYD3 DHX9 ACBD5 RAB3A VDAC3 GPI ZC3H8 MPLKIP ACAA1 YY1 SETX RAB5B CSAD DYRK1A PSMA6 PEMT CEP250 PHYH TMEM218 SRC A1BG ZCCHC2 RPE ATG10 MRPS31 CEP350 RRAGC ZWINT SLC2A8 CNDP2 SEC24D ELMO2 MAN2C1 AGPAT5 TINF2 FBXO4 MOB1A EEA1 KAT6B NR1H2 SRCAP ZNF787 ITGA4 GPR137C SIX1 ESYT2 IMPA2 INPP5A TRAPPC12 LIN54 TUT1 ZNF451 PLK4 BLTP3A BICDL1 RNF38 RPSA SPOP MEF2C PLEKHF2 KPNA1 DHRS13 PPIL4 SLC25A32 NT5C3A NAA30 XPOT COX5A CHTOP ZNF436 CMSS1 TGDS RPS6KA2 SMCHD1 ATF1 ATP2B1 DCAF1 PES1 PIGN TXNDC11 BRIP1 ATXN7L3B ZNF770 RNF6 CCT7 MACO1 MYPOP ZNF763 THRAP3 KPNA4 DCAF7 PICALM SLC25A35 PIK3AP1 PPRC1 BLTP2 COX15 USP32 UBE2Q1 ACAT1 FLVCR1 TSSC4 CHEK2 DNM1L NUCKS1 ZNF768 CDKL1 KHDC4 GPT2 PRMT1 DERL1 HINT2 CYCS ZNF341 ZNF688 AFG1L KIAA0232 NCOA4 RCN2 LARP1 NBN HSPA4 RNF44 SNX14 BRD3 LPXN ARMC1 E2F8 IQCH GSPT1 FAABTP STAMBPL1 CAT SLAIN2 OARD1 RRP9 RAB28 DIABLO RAD23B ZBTB5 TMEM68 CBFA2T2 PPP2R1A PTGES3 AP1S2 CCM2 ZNF473 BAZ2B MED21 PIP4P1 YME1L1 VAPA FOS ECT2 HP1BP3 FANCG TOMM40 FZR1 GSR PTBP3 ZFAND6 TAF5 ELF2 AFF1 TP53I13 ADIPOR2 CNOT2 WIPI1 STAU1 USP42 PARD6B SRP9 HERC4 ALKBH7 PDGFD DHODH PAFAH2 ASXL1 FBRS LMBRD1 SCAF4 ZNF654 NUDT6 ATP11C ZCCHC8 PSEN1 ZFAT SMARCA5 NOL11 GATAD2B ZNF584 AGFG2 INSIG1 CDCA7L RPS12 ATG5 NIPBL WDR81 ALDH6A1 DLG4 RNF138 CBX8 MED14 KATNAL1 SGCE NUBP1 SRI HERPUD1 PPP6R3 SLBP KBTBD3 SLC36A4 PI4KA SF1 KMT5C DAD1 THOP1 DNAI3 CDKN2A UFSP2 ALG6 VDAC1 BBS7 NCOA2 JADE2 PEX16 SERPINA11 ZNF732 CHAC2 SRRM1 ATP5MC3 CAMK2D CATSPER3 UBQLN1 ZMPSTE24 YLPM1 TWSG1 ATP6V1G1 TET2 SRSF5 RNF181 RETREG3 THAP11 PCM1 POLG2 TMEM50B TXNL4B DNAJB2 MRPS14 ZFP1 HIPK3 LSS CCDC107 SMARCC1 IDI1 PDLIM5 TSC22D2 NHLRC3 PMM1 P4HB ASB7 YBX1 FBXO46 AP2A1 CCNG1 FXR1 CEP85 FUNDC1 MEMO1 KIF27 TRAFD1 LAPTM4A CTNNBIP1 XPR1 FEM1A HNRNPK PBRM1 FIS1 U2AF2 PPP4R3B NAP1L1 YPEL5 FOCAD RALBP1 DTD1 MAP3K3 TRIB3 RBM39 PAX5 PPP4R3A C9orf85 SNW1 RABGAP1 FGGY HEXIM1 ANKRD13D HDGFL2 TOMM20 TSLIG3A COMTD1 OSBPL11 TSPAN3 LARP4 MAP4 POLQ HAPSTR1 ABCB8 ZBTB7A PIK3CB PRKACA TCTN3 PGAP1 UBALD2 UBXN4 WASL ACTR1A DFFA RBM33 FZD1 GTPBP8 RELB KAT5 MPHOSPH9 SLC35F2 DENND4B CREBRF TIAL1 ESRRA RNF7 DEAF1 PSAT1 N4BP1 VPS35L AKTIP CCT2 HIKESHI BLTP3B TFB1M CEP41 UBE2E3 TMEM135 STRN HBP1 SPATA1 SUZ12 KLHDC3 FAR1 STYX KIF11 TSG101 CDKN2C LMNB1 EGLN2 THAP1 RNF14 CNOT1 IFT70A SLC16A7 SKAP2 CDC25A EXOSC8 USP9X NR3C1 PCMTD1 KIFAP3 WDR74 DDX59 PPM1L INIP STIL TOB1 ZFC3H1 WBP2 MATCAP1 DENND4A GRK4 CARS2 CFAP251 FBXO34 RICTOR PHF3 CYP2R1 CNBD2 PDK1 DIP2A KIF20B KDM4B ZBTB41 POLR2B DNAJC17 CBLB SLC25A53 EPC1 DNAJC13 FCRLA STRADB CEP135 PJA2 VIRMA CNOT4 SHPRH PHF20L1 ZNF736 CCR6 HSD17B12 CCDC88A LARP1B UBE2T EIF5A ZC2HC1A YTHDF2 MRPS27 NUMB EEF2KMT ASNS CEP295 ESD BBS10 KIF5C ORAI1 NSD2 CNIH4 GBE1 MRPL40 PDCD6IP KHDRBS2 DPYD HMGB1 IFRD1 ETF1 CARM1 MICU1 BRF1 ARPC5 KDM2A SAP30 TAOK3 ERCC5 SARAF NDUFB6 MTFP1 KLF6 TSPAN17 CCNH NFYB DET1 EIF4G2 PIN1 TMED10 IGLL1 ZNF367 RAB10 ZC3H7A NDUFAF3 NUDT2 MFSD8 PLEKHH3 COPG2 UHRF2 EED PAIP1 PDCD6 NAA35 SETD4 SULT1A1 TMEM267 ICA1L LETM2 SFR1 NF2 CDC37L1 OTUD4 TTF2 IMMT PITRM1 CEP97 MCM9 TRMT61B C5orf15 SREK1 ARL13B ELMOD2 SLC60A2 TEF OGG1 PTPN12 NOL7 MTMR12 CIC ZSCAN5A HNRNPUL1 CITED2 PIK3R3 PPIA ZBTB2 CCDC191 OGDH BBX MRPS23 CREBZF SECISBP2 NANS CD37 MAP3K7 JUND SEC14L1 CC2D1B E2F3 PRKAB2 ADAM10 SLC39A8 TTK PPP6R1 CAND1 MAMSTR TPGS1 TSLIG1 ZNF701 PTK2 RNF13 TP53I3 NCOA7 ZNF800 HMGCR HBS1L DENND4C DNAAF2 ZNF138 GTPBP1 NCAPG2 DDOST BRK1 SSR3 FAM185A CLDND1 EIF4B PRMT3 KDM8 ZNF574 TMEM97 FAM219A CHORDC1 DOLPP1 HEXIM2 PHF19 DPP9 NEURL4 SLC3A1 RAB6A SLC71A2 BROX ACTR3 FEM1B USP54 DIAPH1 CYB5A SEC23B RAB2A DNAJB12 PRKAB1 KASH5 ATP13A1 EHBP1 SNX12 URI1 NMT1 SFI1 EIF2S2 RASA1 CBX3 TMA16 TERF1 PHIP ANAPC13 POLD4 SF3B5 VPS13B OSBPL3 ZMYM5 TNPO1 HECTD1 COX20 PTAR1 GLS RGS2 SRSF8 EPC2 DBP ETFA CDC42SE2 GMPS STAT3 MGA TOMM6 ING3 TTC21B KHSRP DYRK1B ARL14EP STT3B ARSG COXFA4 UTP3 EVI5 DHFR2 RBPJ TBC1D17 CDK11A USP11 NFATC3 MPC2 MANBA CDK16 RPA3 NOL6 CDKN2AIP GNE PEX1 ZNF92 SNRNP25 FANCA WBP1 IFT27 AKAP8L STAG1 OXSM ERBIN HADH DNAJC27 NR1D2 KLHL5 ENSA PAIP2B CIPC ISCA1 PAICS CGRRF1 SRSF2 RABGEF1 ATXN7L3 KLHL7 CREM KGD4 EIF2B2 LRRC37A3 HUS1 RPS11 RASSF2 PCNX4 METAP1D AKAP1 KPNA3 STARD9 CNIH1 MEX3C SMC4 EFHC1 CCNT1 NADK SPTY2D1 ZNF888 VRK2 ACTL6A FLYWCH2 CLMB ANKFY1 COQ8A PEX39 SERTAD3 GRSF1 DCUN1D5 SKI STK40 JAK2 USF3 MTDH PELI1 ALKBH8 CTPS1 TMEM222 ZC3H15 SSX2IP VPS4A RC3H2 AKIRIN2 BDH1 CENPU SDE2 CEP43 MTFR1 PNPLA4 LYPLA1 CFAP36 ALKBH5 KDSR ORC4 IRAK1BP1 LNPEP ZNF718 METAP2 PLEKHJ1 ZBTB20 RFX1 UGDH CS CPAP PTPN1 SNRPA BCAS3 HSDL2 NEMP1 ASF1A RAP2A EPG5 TRIP11 KRTCAP2 SKIL RNF139 TIPARP MRPL45 PUM1 NRDC EZH2 USP16 TBC1D5 CACUL1 TMED7-TICAM2 IFNAR1 SPAG4 KPNA2 TAB3 NUS1 CDKN3 ABRAXAS1 ANAPC10 DPP8 BZW1 ANAPC1 ZNF18 ZNF487 ATP13A3 RPL27 TMEM183A TMEM65 STIP1 YAF2 BBS9 MCM3 TTLL5 PITPNB DPY19L3 OXSR1 DAAM1 PARP2 AP3B1 APOLD1 MEF2A KDM1A ZFYVE16 STK17A LETMD1 ZNF444 NAA16 SCYL3 APIP ARID1B TRABD GINM1 MEGF8 MMAB TP53RK FAM133B HDAC6 MOSPD3 HSD17B7 MICU2 WDR41 PGD PNOC MARK2 RUFY3 PSMD8 DESI2 FAM117B DDHD2 MAN1A2 PANK2 PAPSS1 UVRAG ANKRD12 METAP1 SLC25A19 CDK5RAP3 RANBP9 NDUFAF6 UFL1 CLN5 EML6 KCNQ5 AGBL5 STX7 KCTD20 BICRAL CCDC34 KDM4C ADPGK UBE3C GNAI2 RAB14 PIK3R1 MAML1 TBC1D19 SLC25A3 ECD HNRNPF SNX25 ELL MPV17L2 MAPK1IP1L YEATS4 SMAD2 SPAST MTR NRDE2 BUB1B BAZ2A ZNF3 INTS8 MRPL34 RPL28 ADORA2A POC5 SAR1A REV3L MEGF9 AFF4 NUB1 GZF1 GPBP1 SPSB3 SLC35E3 ARHGAP35 INO80 KDM2B HMGCS1 TRPM7 BCAS4 ZSCAN30 CMC1 ATP1B3 CFDP1 TBL2 SFXN5 FBXO5 PABPC1 RCL1 NFXL1 KLC1 ACD NCOA5 DSN1 MFN2 TSACC NPC1 SIN3A WASF2 MS4A1 CD164 SCAF1 RNF169 SYPL1 RAB40C CHD1L SEC23A NCDN HDDC3 TMEM225B KCNMB4 TSPYL1 MTPN DDX17 SYNCRIP HIVEP1 C1GALT1C1 RIOK3 FNBP4 SND1 TCAIM C6orf62 STIM1 MYNN FOXN2 USP1 AP1AR CCDC138 KAT7 TOP2A C1QTNF3 WDFY2 CCAR1 RSRC1 DTNBP1 RUFY2 TMEM87B TMEM18 PRRC2C DNAJB11 FDPS VHL PDIA4 SYVN1 ZFX PTPN2 SMPD4 L3MBTL1 SFT2D3 MMAA SLC35A5 CA13 CSRNP3 ROCK1 TMEM11 CLTC UNK SNAPC1 ATP5F1B NOSIP ABCA7 BPGM SLC38A8 ASPM VAMP1 PHF6 PDCL3 DCP1A GOLPH3L TOMM40L AKT2 PSMA5 PPA1 MXD4 ILF3 SLC17A5 CANX MORF4L2 DLGAP5 ZNF862 IPMK LCORL XPO1 KCNC3 SHARPIN STARD4 CENPN MAP4K5 SF3B1 UCP2 S100PBP CAPZA2 SIPA1L3 ZBED5 NDEL1 ZNF524 ZC3H6 GART PJVK USP49 ZHX3 MCUR1 PRDX1 MRPL1 MORC3 GFOD1 EIF1B RIOK2 EIF5 PRKAA1 FASN TM2D3 GK RCBTB2 SFPQ NAGLU AFG3L2 DEDD HSPA5 FER RPS3A UBE2S ATP2C1 ELK4 PLEKHG2 NOP58 RPGRIP1L ACOT8 VPS37C PABPN1 USP48 ARIH2 KLF13 TMEM229B MAP3K8 CFAP418 HINT3 BANP HACD3 ZNF410 ADI1 HDHD2 C6orf89 USP22 SPCS3 EID1 GYS2 SLC35E2B TLR9 AGL PIPOX POLI CAP1 MFN1 IARS2 ZNF326 TMEM131 OLA1 MPC1 TAX1BP1 VPS26A SLF2 PPP2R5A TIPRL CTCF MGLL LRP10 CCL28 TRMO ZNF250 CHCHD3 LSM4 NME6 KLHL26 RFX3 SLC25A26 ABCC10 LRP3 OCIAD1 SLC30A9 TIGAR DIAPH3 NAT10 UBXN2A CCT8 EHD4 HDAC1 B3GAT3 SPRYD7 PSMC6 TRAPPC3 CDKN2D PHF8 ARK2N HSPE1-MOB4 LPCAT3 CCDC9 TCERG1 RAB18 PDS5A GPX4 METTL3 RAPGEF6 CFL1 TXLNG DENND6A MYL12B TIMM44 MRPL4 AQR ZSWIM6 PI4K2B C1GALT1 REPS1 FAM216A ZNF589 ACTR10 ZNF540 XXYLT1 TMA7 CHD1 ZNF446 SWAP70 TUBB4B MFHAS1 MAZ OSBP GCFC2 APC GPR137 YWHAQ TAB2 TRAPPC8 CENPF SAMHD1 KIF2A CA5B KLF16 WRNIP1 ZNF7 DCP2 SKA3 FXR2 TDRD3 MYORG EPOR EIF4E ZBTB26 MTHFD2 RBM4 CEP128 TDRKH MBNL3 CYRIB RFWD3 RSU1 FARP2 GPBP1L1 C17orf58 ARV1 RPS5 PNN CYP20A1 EIF4ENIF1 TRIM24 DNAJC21 EIF2S3 SSBP2 SIK2 ZNF133 ING1 SETD9 HNRNPD HNRNPR ASAH1 ZNF644 RTF1 VDAC2 SANBR BSDC1 CNTRL TXNDC9 SUSD6 UPF2 WDR7 CCDC13 PDCD2 ZNF219 CRLF3 ZNF837 PEX13 ANKRD17 ABI1 SLC39A10 INTS2 FOXO3 NECAP1 SMIM14 ADNP XRN1 CCDC12 RPS6KA1 TSTD3P AP4S1 ZMYND8 BBS12 FAM161A PCF11 SNRNP70 LMBR1 MYO5A EMC2 FBXO15 RBX1 SDHAF3 CKS2 STMN1 BCKDHB PPM1D SLC26A6 SP1 CCDC174 EOGT WNK1 NARF PNRC2 SIRT5 FAM220A PPIB SLC25A42 POLR3G WWOX NLK AP3S1 DAZAP2 AMN1 AP5S1 DARS2 API5 YWHAZ NPEPPS ZNF706 PER3 CTBP1 TMEM39A SMARCA4 PCYOX1 SUV39H2 SULT1A2 MTMR6 NAA40 APBB1IP NACA EMSY DCAF4 RAB11A QSOX2 SRSF4 SLC25A15 WWP1 ELK1 SAMD4A SOS2 HINT1 RBM23 RANBP2 FBXO33 CAMLG NFX1 SLTM ZFYVE26 SPICE1 TAF15 ARL2BP TIMMDC1 SIRT1 INAFM1 RNF103 AGA BRPF1 DDIAS ZBTB14 PKN2 FKBP3 MXD1 TRAPPC6A AIMP1 USP25 HSPA8 SAP18 EGR1 SACS TOGARAM1 TANK ABL1 ATN1 GOLGA2 LCOR ZNF714 MSMO1 GORAB CHD8 CEP68 NSD1 PRPSAP2 USP14 PER1 SPIN4 USP3 MTMR4 ELP6 NUDT3 RHOA EBAG9 HADHA MYBL1 ZNF484 NUDT19 TPP2 MDH1 FAM53C CERS5 AMACR HSPBP1 FCRL1 SS18L2 VPS13A ZMIZ2 MARS2 UBP1 NDUFA5 CLTA PARP6 KBTBD6 ADPRHL1 UBAP2 SELENOK BARD1 RCOR1 DICER1 GLCCI1 CNOT3 UGP2 FAM76B TEDC1 INTS10 POU2AF1 TBCE ABCB10 RALY TOR3A ANXA7 ZKSCAN8 VRK1 PAPOLA SENP2 FAM177A1 MLEC HERC3 RANGAP1 ANKRD27 ARMC5 GNA13 EYA3 PCDHGC3 NFE2L1 RMND1 SLC27A1 E2F1 TBCA NUF2 RPIA ZNF563 MON1B CRY2 OSBPL8 GRPEL1 DORIP1 DYNLT1 NXT1 C2orf69 BTBD10 PDE12 TXNL4A SEC22C MBD1 CCDC90B NDUFB3 KMT2E ZBTB18 YWHAG ERVK3-1 CYLD PCYOX1L TESK1 ISOC2 PPP3R1 ZNF846 DYNC1LI1 SETD3 DDX42 GSDMA DAG1 HSPA13 KPNB1 SCFD2 CLIC4 POLR1B GM2A DKC1 KANSL2 COPS4 RIMOC1 RRBP1 GGCT MYL12A ABHD12 DUT STAU2 FAM193A XPO6 QTGAL THEM4 C11orf24 KANSL1 GTF2IRD2B RPRD2 PPP2R1B KCNN3 PARS2 DCUN1D4 SNX3 QTMAN CEP120 WEE1 H6PD STAM USP34 UBE4B SERTAD2 CRTAP LTN1 LRRFIP2 FUT8 SAP130 C14orf93 FNTB ZNF384 SWSAP1 AKAP11 PDSS2 LRRC58 POLR3B DHX35 MGRN1 FRYL RTN3 FDXR COPS3 PHTF1 RALA MAPK14 LIAS ABHD2 PA2G4 MYH9 HIBADH SUCO CDC73 GSK3B ZNF557 RPL39L CYP46A1 FBXL17 PFN1 CHAMP1 DRG1 LSM1 SDR39U1 ZNF565 ZBTB3 SEMA4F ZNF33B KDM3A CACYBP TTLL4 GEMIN2 NAMPT PPM1A CSNK1G1 HSPA9 FLYWCH1 PPTC7 SPTLC2 CDK19 NEU3 TSC1 COP1 SEC11C C2CD5 GOLGA1 MAT2B NGDN NUP58 SUGT1 GXYLT1 DYNC2I1 MRPL38 GUK1 LUC7L3 BLOC1S6 ADGRF3 SPATA2L ESCO1 PPP1R21 AAMP MIS18BP1 CHRAC1 CHCHD5 AGO3 NXPE3 EDEM1 MTM1 NRBP1 POLM ALG3 ZNF335 AK7 SS18 ZNF76 RBM6 NAPEPLD C5orf24 GOLGB1

Column: 41467_2023_39990_MOESM6_ESM.xlsx-Fig_S7d-Unnamed_20
Genes (1973): CDK2AP2 ESCO1 PARD6B MICU2 ZFAND4 RAD52 GMPS SPICE1 RDH10 TERF1 NOCT MFN2 MAP4 CREBRF PCNP PCYOX1L JUN FANCB AZIN1 PPCS SLC17A5 TSC22D2 TMEM168 PER1 CCDC34 TIMMDC1 ZNF292 EEPD1 CLTA GPBP1 EPG5 SLC2A8 CDK5RAP3 KIF9 ATL3 FOXN2 CCDC191 CAST MEX3C C5orf15 STIP1 NOL7 MAZ RBPJ MIB1 NUBP1 SLC25A35 MAPKBP1 IFT140 KDM4C LSM4 CCAR1 DHTKD1 PRMT1 SEC11C XXYLT1 LMBRD1 BAZ2B RC3H2 ZKSCAN5 MYCBP2 ZC3H13 QSOX2 ING1 CYP2R1 SREBF2 MARK2 RPS19BP1 AP3B1 PIK3R1 FIS1 EID1 NFYC GUK1 LATS1 PEX16 SMPD3 FBXO34 PPTC7 SUZ12 CDC25A SRRM1 LIX1L CDC37L1 WDFY2 AIMP1 MGA USP25 NUDT19 AKAP10 COPS5 SLTM CUL3 HMGCR SIN3A WEE1 ANKRD10 PDCD10 PANK2 DHX9 TMBIM4 SPG11 MGRN1 MRPL15 GOLPH3L TOR1AIP1 MTMR12 DNAJC9 DCP1A EBAG9 DCAF7 GORAB PNPLA4 EXOSC8 ZNF524 MAPK10 UCP2 BARD1 PHF14 EHBP1 DGLUCY FAM216A SACM1L RASA2 CEP97 SLC30A9 RGS2 SLC35A3 POC5 STIL OXSR1 KRAS SIAH2 DTD2 WRAP53 RFWD3 MBTPS1 ETV5 CENPU DTD1 TMEM97 RUFY2 MEGF8 TCF4 ZC3H6 KATNB1 SNRPG KMT2E SENP2 HCFC1 NRDE2 HSD17B7 RASA1 BBS9 PIM1 CLTC CEP41 TCERG1 EIF4E RBM39 BAZ1B SPAG4 DHODH PPP3R1 PCMTD1 MRPS14 GNAI2 NOL11 ABCB10 GNA13 FEM1C PLEKHG2 FAM53C CSRNP3 STARD9 SMARCA4 GART EGLN2 PPP1R12B TEDC1 PNISR TPP2 SRSF1 TRPM7 STRN DYNLT1 KPNA1 YLPM1 SLC3A1 MYO5A USP3 GOLGA5 ZNF862 SLC39A10 CYB5A RNF7 ZNF732 ABCA5 SLC25A28 STAU1 CENPN GEN1 SMIM20 ABHD3 DSN1 PRRC2C DNPEP TICRR TSPAN17 ABL1 UBR2 SUGT1 INPP5K ZNF430 FCRLA C2CD5 VRK1 NSD2 HINT2 BCAS4 GEMIN8 AKT2 FUZ DCUN1D5 FOS ITGA4 KBTBD6 SIRT5 RPIA POU2F2 CHEK2 CCNA2 FBXO33 TIGAR UPF2 NCOA7 USP16 DAAM1 DAD1 TAF5 MOSPD3 POLR3G AP2A1 GINM1 CDK8 EED HINT3 RAB3A PRPF39 LARP1B TOMM6 PITPNB SFXN5 MCTP2 NUDT21 CKS2 TAF15 HSD17B12 EMC2 PCDHGC3 SLC26A6 FAM133B LSS COX18 MAML1 SIX1 PIPOX ARNT NASP PNRC2 EZH2 E2F1 FAM193A CHD8 UBE2I PPA2 MAN2C1 FNTB FLYWCH1 TAX1BP1 KLHL27 ZNF397 THOP1 SIPA1L1 FAM168A BAZ2A VPS4A FSTL3 KIF27 TMED4 GMCL1 ALDH5A1 ARHGAP5 PPP4R3A FKBP3 RNF13 PCF11 SSR3 SMC4 RPS15A PPP4R3B DPP9 TTLL5 NIPBL PSMA5 SIX5 RINT1 ZFYVE16 BBS7 SH2B3 PIAS1 TMEM38B ZNF335 PEX39 CACYBP PGAP1 IP6K1 CDK19 SERTAD2 SRSF10 TFB1M FAABTP DAZAP2 UBE4B ORAI1 LAP3 USP54 HERPUD1 HIF1A SAP30 SELENOK VPS13A KIF5C METTL3 KCNMB4 ROBO2 CSDE1 ATP1B3 ABCD3 QTMAN MSMO1 MAD2L1 INIP GTPBP8 ASAH1 DDX59 ZNF92 RCL1 SUMO2 MAPRE2 ARL13B TDRD3 FDXR MAPK6 RFX3 PDGFD IMPA2 NUDT2 CEP85 USP11 MMS22L SERTAD3 AP1AR MORC3 PCM1 USP9X SEL1L PPIB NCAPG2 SEC14L1 PRKAR1A KLF6 ZBTB20 SLC25A26 CDKN2B GATAD2B ZHX3 ZNF763 CCDC9 STAT2 STK17A NAGLU USP34 NRDC POLG2 CNBD2 TSC1 MAMSTR CNOT2 SF3B5 WNK1 C2orf69 LRIG1 HIPK3 HBS1L NUMB DNAI3 HAPSTR1 PPP2R1A MSANTD4 CYCS ZNF3 SLC25A15 MTM1 TOGARAM1 APLF STIM1 TCTN3 IGLL1 C1GALT1C1 TMEM131 KANSL2 ATP2B1 SKA2 DNAAF2 NXPE3 UBTD2 AHCYL2 HIBADH C1GALT1 ZNF133 SCFD2 FZR1 ATP5MC1 ZNF837 FLVCR1 SRGAP2C SPRYD7 ATN1 SEC23A RPL7L1 EHD4 MMAA ANP32E TMUB2 SERPINA11 HIKESHI USF3 TEF MICU1 PPM1A ASH2L PDCD6IP DDX42 TMED7-TICAM2 CRLF3 TOMM20 TBCE FBXO5 ELL SMG1 PRR14L MANBA TMBIM6 KAT7 MYL12B ZNF25 ATP13A3 ARL14EP BBX EMC9 SHPRH MBD2 CNOT8 RANBP2 SMAD2 PSMD3 IFRD1 SFT2D3 MAT2B OCIAD1 CCNT1 SPOP TP53RK HECTD1 SFPQ SKAP2 KDM6A BLTP3B C6orf62 TCAF2 STAG1 ATXN7L3 KASH5 USP20 ELP6 RABEPK AKAP1 ZBTB7A NFX1 HIP1 ZMYND8 ZC3H8 COPS3 XPO1 TMEM41B ARSG EDEM3 DKC1 SOS2 FAM161A MAX TANK UBP1 PALS1 RPSA PLK4 IQGAP1 TRIM37 CFAP251 RIOK3 ADORA2A FEM1B THEM4 MATCAP1 LARP4 JAK2 STAT3 RASGEF1B AK7 SFI1 SUV39H2 SLC71A2 ME2 FBXO4 CNOT4 PHF8 TRIP11 LARP4B UTP3 FAM185A POLR3B PA2G4 EIF4B ZBTB6 RBM15B BANP PDS5A CLPB ZNF341 TTF2 GK MAP3K14 GLS SMARCA5 PRKAB2 XRN1 MPHOSPH9 RNF103 PNN AFG3L2 ISCA1 ZNF384 HEXIM1 MAML3 CYTH2 MBD1 ZNF688 PES1 TSSC4 ARIH2 FXR1 MTHFS MALT1 CLIC4 AP5S1 MRPL40 BPGM KLHL12 TESK1 COXFA4 CPAP CCDC6 ODAD3 CCNH TMEM106B SPOUT1 PITRM1 PTAR1 ZFYVE1 CDC42SE2 ZBTB41 CNOT1 AGA EIF1AX CCNC CDNF RDH14 SMURF1 SLC38A8 GRK5 HUWE1 HDIP1 ZNF436 U2AF2 ALKBH5 LIN54 SCYL3 ASPM SGCE BCL2L1 INPP5F FAM162A ARK2N LNPEP GCFC2 ELK4 MEF2A DEAF1 AMN1 ZC2HC1A TMEM39A PDLIM5 SLC39A8 USP42 MTFP1 RBBP5 CHAMP1 POLQ WDR75 ULK4 SMCHD1 RHOG NXT1 THAP11 TMEM135 TIPARP VCPKMT CANX ZNF446 CUL4A NECAP1 GRSF1 TRAPPC12 TP53I3 SYNCRIP ACTR3 PTBP3 CCDC12 SYMPK REPS1 ZNF654 GPR137 C5orf24 ZNF219 MTMR4 OGDH COMTD1 CA5B ICA1L TCEANC TOP1 NUDT15 ARHGEF1 PUM1 PISD MORF4L2 AKR1B1 PTPN2 RNF170 PTK2 CHD1 SNW1 DTNBP1 SAXO6 HNRNPU SCLT1 CCDC88A FDPS TBC1D19 CCR6 PSMA6 RAB28 TSTD3P BRIX1 FAM76A NGDN PABPC1 ARHGEF7 PPIA FUNDC1 AMMECR1L MARK3 UVRAG GOLGB1 NMT1 CAMK2D MRPS23 EIF4G2 PKNOX1 TTC32 FOCAD PARS2 LMBR1L PRPSAP2 AP1S2 MRPL45 PKN2 CCNB1 RNF44 MTCH2 ANKRD13D APOLD1 WWP1 CEP135 RIC1 GOT1 CDKN2A SP1 FASN TARS2 KDM8 PRKACA IFT27 BZW1 RPA3 EDEM1 ALDH16A1 P4HA1 SCAF4 EEA1 HDHD2 GOLGA1 RIOK2 LYPLA1 CCDC171 WDR81 SLC25A19 SLC60A2 ZFAT GM2A CYP51A1 ARID1B SLC25A36 CLCN6 PPIL4 ATP11C KHDRBS2 METAP1D GYS2 TCAIM TXNL4A MEF2C LMNB1 HNRNPA0 PSMA3 TMEM225B VDAC2 VRK2 TIPRL IARS2 DRC8 NR3C1 WDR74 ZCCHC8 FBXO15 ANKRD23 ANKRD12 RTTN ARMC1 SMIM14 SP4 BRD3 NUF2 BRK1 SAR1A EIF1 ZSCAN30 SENP1 MYNN RBM33 TTC21B MFHAS1 MON1B PFN1 HNRNPL MTPN AKAP11 CRTAP MRPL4 VDAC1 EGR1 NUDT17 CARM1 PPP1R21 MDH1 CYRIB CBFA2T2 MOB1A ZC3H7A FBXL17 PTGES3 RTF1 PEX2 KPNB1 BRIP1 GORASP2 HSPA13 GGH DTX3L RASSF2 NDUFAF3 STT3B C14orf93 CDR2 PRDX1 MTFR1 ATF2 RABEP2 DICER1 PCIF1 INPP5A SF3B1 TOR3A RAB10 LRRC37A3 SAP18 MAP3K2 DYNC2I1 ZNF701 ZNF787 TMEM183A ABCB8 INTS8 HSPA4 DLGAP5 HSPA9 CTNNBIP1 FAR1 GLA REV3L YPEL5 RUBCN NACA PIK3CB TMEM167A ANGEL1 UPF3A TWSG1 CMSS1 TMPO TMEM18 SLC27A1 PUM2 GSR SHARPIN FBXO24 GTF3C2 POLM CDC73 KIF20B GRPEL1 CCDC107 ICE1 CEP120 SPATS2 FNBP4 AFF1 HBP1 RPS19 WWOX TSG101 ZNF444 AKAP8L EMB OTX1 MSL2 SMARCE1 TET2 LNX2 POU2F1 AGBL5 BRPF1 TAOK3 TRMT61B BICD2 CRY2 MPV17L2 PRMT3 DYRK1A SWAP70 KDM2A HDGFL2 EYA3 PHIP TRMO NDUFB6 BCKDHB KCNC3 TAB2 CTPS1 CXXC1 PRPF19 SEC31A SYPL1 ZNF783 CAPZA2 ADIPOR2 SIRT1 EIF2S2 TMC8 FUT8 MAP3K9 TSPYL1 SPTY2D1 SRSF3 ZNF706 PSMD8 PAPOLA ZNF846 ZNF326 SPRYD3 ZNF644 HADH TCF25 ZNF614 ETFA PEF1 IPO13 LAPTM4A CCT2 DNM2 EIF5 AKIRIN2 RPS12 OSBPL11 WRNIP1 MXD1 GEMIN2 RCN2 VPS50 CYP20A1 ZBED5 PPM1L CLASP2 ASF1A ATP5PD ZMPSTE24 ADPGK TRABD CNOT10 UBE2Q1 SYNGR4 SMAD4 PSMG1 TFAM KAT6B CITED2 DCK DRG1 KBTBD8 HACD3 PIN1 DORIP1 TARBP1 TXNL4B ROCK1 ZDHHC17 KLHL7 CYP46A1 RAB1A ZNF487 RFX1 NOSIP H6PD CCDC138 COP1 UGDH SNX12 WDR17 POU2AF1 PPM1D RPS5 JMJD1C NFE2L1 PABPN1 OMA1 ZNRF2 SYVN1 KDSR SLBP DENND4B DCAF1 SS18 SMARCC1 CASP8AP2 RAB14 MTIF3 PPOX PLEKHH3 LRP10 GFOD1 ECT2 PELI1 UBQLN1 RALGAPA1 UBALD2 BCAS3 TRIB3 PLK3 ZNF33A STN1 PTPN1 THRAP3 MYH9 CHCHD5 STK10 WASL NUFIP2 PDCD6 ING3 SDR39U1 DIP2A GPT2 TM2D3 EIF2B2 DLD MAN1A2 COQ7 HP1BP3 CFAP418 PAFAH2 CEPT1 CLCN4 NPC1 C16orf46 ZBTB14 CD164 SUCO LTA4H ZNF76 ANKRD27 STXBP3 RALA GPI APC NAP1L1 USP14 AFF4 UGP2 SKI ZNF888 SECISBP2L PGP SLF2 ETF1 ANKFY1 CCDC174 SFXN2 PARP2 DNAJB1 VPS37C TMEM245 PPP2R5C IRAK1BP1 VPS26A POLD4 DHX35 DDX17 ZNF250 FER TMA16 TBC1D5 P4HB SLC36A4 CDKN3 CARNMT1 SLC25A33 ASNS OSBPL3 TMEM65 RAB6A PHF20L1 MGAT1 FXR2 SEC24D DIAPH3 ZNF33B SPAST MED14 ATP8A1 SPIN4 NUDT3 MTA2 TUBB3 HSPA5 SPATA2L NEURL4 GNE SPRTN SPG21 ADNP YWHAQ CHORDC1 NUB1 ZNF800 FBRS HUS1 CAMLG LRRFIP2 ERVK3-1 BUB1B TOMM40L DENND4A MAP4K5 DNAJB11 ATXN3 MAPK1IP1L LCOR CLSPN LARP1 KPNA2 COQ10B LRP3 GANC NAPEPLD TNFAIP8 SPTBN4 TMEM260 ISG20 RNF38 CIPC SRI PCNX4 PDIA4 ACTR10 ILF2 EGLN1 LRIF1 OSGIN2 CHD9 SETD4 PSMC6 PSMC4 SRSF5 PTPN12 FLYWCH2 ZDHHC12 INTS9 ISOC2 SACK1D COQ8A BRF1 MAP3K8 AMACR STX7 ANXA7 TTK CDK4 TAB3 NR1H2 ZNF540 SAP130 CETN3 KIAA0232 FAM177A1 CEP43 PDSS2 VGLL4 SULT1A2 ZNF565 RNF169 ZNF639 ELMOD2 MET RRBP1 SNX3 TRAPPC3 ATG5 BICRAL NAT10 HADHA ABHD2 ESYT2 FAM220A TRAPPC8 CCNG1 DENND4C ABCC10 SERBP1 INAFM1 EMD GMNN DIABLO CD37 NCAPD2 RBSN HSPBP1 HNRNPD AKTIP STAU2 TXNDC9 SLC25A32 OGG1 CTCF SDHAF3 DOLPP1 HSPH1 GTPBP1 RPL27 MAP3K3 TRIM24 ERGIC3 STARD4 PFKFB4 RABGAP1 HYCC1 KCNN3 CGRRF1 OXSM TMEM50A TGDS KLHL5 KPNA4 METTL21A PCCB PI4K2B CDC5L ANGEL2 RANGAP1 KGD4 BCAP31 SEH1L API5 ARF6 GINS4 EVI5L PHF19 OS9 ZFYVE26 KCNQ5 ZNF563 MCUR1 CBLB CA13 BICDL1 SFR1 MEGF9 NAA40 CHD1L NANS GLCCI1 CEP192 IFNAR1 YBX1 ALKBH8 GSK3B NLK AIFM1 CCM2 NR1D2 CNTRL ARMC5 VIRMA FAM117B ZNF7 TMEM11 LRRC58 DDIAS HSDL2 GBE1 PRKAA1 ZNF672 POLR1B QRICH1 SLAIN2 RNF6 CEP350 RAB8A CYLD RHEBL1 IQUB MED21 EPC1 PSAT1 WDR19 AP2S1 LCORL INSIG1 CCL28 KDM3A NOL6 ZFAND6 MADD SPAG7 MRPL1 DYNC1LI1 KLHDC3 ELK1 CDK16 ZNF770 PEMT ZC3H15 STAMBPL1 SLC35F5 SREK1 VAMP1 PHKB NHEJ1 TSPAN3 MCM3 TNKS INTS2 ZBTB2 CDCA7L HNRNPUL1 RBM4 LPCAT3 MCM9 LTN1 MPLKIP FOXO3 NFIA TNPO1 GPX4 DPP8 MAPK14 TIAL1 LAMTOR4 MIS18BP1 USP49 SSBP2 SSX2IP YWHAZ RPS6KA2 ZBTB3 KAT5 RAB18 MTR CHMP7 CLASP1 LRP8 RABGEF1 OSTF1 JUNB ZFP1 ANAPC1 SAMTOR PDCL3 CERS5 TBC1D23 SPTLC2 KPNA3 SPCS3 TFE3 ASXL2 IFT70A UHRF2 DENND6A JUND SMARCD2 EIF4ENIF1 GPR137C ABR SCAI VHL FBXO11 PAPSS1 MPC1 SULT1A1 ATP5MC2 CDK11A PER3 WDR12 OSTC RAB11A PIP4P1 ZNF296 TTLL4 TOMM40 NAA16 IPMK ZBTB26 SANBR PPP6R1 FANCA UVSSA AFG1L S100PBP DOCK4 HEXIM2 KHSRP STAM2 E2F3 PAIP1 ALG6 RPE MS4A1 CNIH4 INTS10 ZWINT AGTPBP1 RPL39L SUSD6 TNPO3 TXNDC11 CREBZF YWHAG SLC35E3 SRC POLI RPRD2 RB1CC1 ZNF367 SNRNP70 FNTA SCFD1 ACTL6A KLHL26 MARS2 PSEN1 COPS4 ATF1 MEMO1 NCOA4 SEC23B WASF2 N4BP1 STMN1 SPSB3 C6orf89 GSPT1 PHF3 DHRS13 SLC35F2 WIPI1 ZFX BLTP3A CD2AP LETMD1 TUBA1A DCAF15 SNX25 NAMPT PJA2 NRBP1 ZNF138 ADGRF3 NPTN CDKN2D SRCAP MTDH TMEM87B KHDC4 KIF11 TRAPPC6A BUB3 SLC4A7 INSM2 MRPL38 ZNF410 SRSF4 BDH1 STT3A MGLL ATP2C1 DBP COPS7A TPGS1 COX14 FAM20B DCAF4 ZBTB18 CLDND1 CAP1 CDC27 RAP2A PCYOX1 EPC2 STYX ATAD2 RPS11 LMBR1 PDK1 SP3 ZMYM2 CAT METAP2 PHTF1 DDHD2 GET4 AQR DUSP12 RRP9 CHTOP ZBTB35 MTHFD2 CEP250 KBTBD3 EFHC1 HNRNPR C11orf24 HDAC2 ATP13A1 DDX21 NT5C3A WDR47 PIK3R3 TMED10 ESD EIF1B DCP2 STAM HSPA8 TXLNG RPS3A AMZ2 XPO6 ERCC5 B3GALNT2 PIK3AP1 TFG FBXO22 METTL9 EOGT SLC71A1 PTPN4 PAX5 GGCT CREM TINF2 AGFG2 ILF3 MYL12A ATP5MC3 VAPA C17orf58 RWDD1 USP1 DAPP1 RNF138 ELMO1 OTUD5 TIMM44 COX5A KDM4B RHOA EMSY SLC16A7 NUS1 SNX14 BLTP2 NAA35 PHYH RCOR1 GZF1 TMEM230 DESI2 WDR89 RALY LYRM2 ZMYM5 FOSL2 PIGN CFAP36 NDEL1 BSDC1 PRKAG1 ETFBKMT ZNF18 KLHL8 TLR9 CENPC TBL2 ACAT1 ZNF451 CIC DERL1 INTS4 TSACC KLF16 RABGGTB SEC11A DYRK1B ATP5PO KIFAP3 COX20 RNF181 SECISBP2 TBCA ZNF484 CDC14A DNAJC21 ACBD5 RSU1 CEP295 CEP68 ANO10 NUCKS1 NARF CENPF LUC7L3 POMZP3 CFDP1 YEATS4 CDKN2AIP MYBL1 NF2 RBM23 SESN1 SIK2 BTBD10 CEP152 EIF2S3 STRADB OLA1 LETM2 HAT1 PDE12 RCBTB2 GXYLT1 ESRRA HMGB2 RIMOC1 KMT5A GATAD2A ADAM17 CDKL1 NAA30 CCDC90B CNDP2 ATXN7L3B PIAS4 MFN1 ASB8 TOE1 TMEM50B HMGCS1 RAPGEF6 SNAPC1 IMMT WBP2 NDUFA5 ADI1 PAIP2B ZCCHC7 SAMD4A PPP1R12A ARHGAP35 CLMB UFM1 PRKAB1 FCHSD2 ZSWIM6 AGPAT5 A1BG HNRNPC ALDOA FBXW11 SETD9 TMEM222 INO80 ORC2 FAM174B UBXN4 ERBIN EEF1A1 SYT11 B3GAT3 USP48 MAP3K7 FCRL1 SLC25A53 SACS TMEM218 PGD CCDC13 HNRNPH3 EIF5A SMPD4 RALBP1 SEC61A2 XPOT ALKBH7 HDAC1 MTOR PCGF1 TIGD6 TSLIG3A ATP6V1G1 DNAJC27 SCAF11 CASP9 WDR6 UBE2T ACTR2 HERC4 FAM168B VPS4B ATR SF1 ADISSP VPS35L PTBP1 TOP2A NDC1 DDX10 TTC14 RUFY3 CSNK1G1 UBE3C LPIN2 AHCTF1 YTHDF2 PPP2R1B STX12 SAMHD1 NPEPPS USP22 SS18L2 VCP VPS26C KDM2B DIAPH1 NOP58 USP32 DRC3 DUT BIRC2 ELF2 OSBP ELMO2 MXD4 EML6 IBA57 PARP6 FBXO46 SLC11A2 TUBB4B IKZF1 PPP2CA GGA1 RPS6KA1 NSD1 ZBTB5 TMEM229B RELB RNF111 ZNF714 ZMIZ2 RAD23B FZD1 PPA1 KIF2A POLR2B GTF2IRD2B CAND1 SCAF1 FBXL4 PICALM SPTAN1 CTBP1 XPR1 MACO1 CLN5 FARP2 PWWP2A ANAPC16 CMC1 SOD2 NBN SRSF8 CWF19L2 WDR41 HERC3 ITPR2 ABHD12 BCLAF1 RICTOR LONRF1 GSDMA UFL1 SLC25A42 COX15 RPL28 REV1 FDFT1 ZFC3H1 HNRNPF TRAFD1 C10orf143 NCOA5 CBX8 MNT THAP1 METAP1 SDE2 RBM6 EEF2KMT YY1 MRPS31 DCUN1D4 CARD19 SMIM13 PRCC DLG4 AGL MRPL34 OSBPL8 FRYL PMM1 SERP1 TADA1 DDOST HIVEP1 DNAJC13 SEMA4F RBX1 PNOC ADAM10 NAPA OARD1 E2F8 F8 MCM6 FAM219A BNIP2 NPM1 SWSAP1 CHCHD3 C1QTNF3 SARAF TMEM267 ACAP2 PLEKHF2 FGGY TLE4 ZNF589 GOLIM4 TDP1 ZNF718 RRAGC KMT5C ZNF736 TSNAXIP1 UBE2G1 PARK7 KAZALD1 ADAT2 MYORG RBKS SRP9 RBM25 VDAC3 ANKRD17 PGRMC2 NADK2 CC2D1B MDM4 ZKSCAN8 APBB1IP C11orf65 MBNL3 SNRPD1 BBS12 ZCCHC2 NFYB PSMB1 ADPRHL1 TDRKH HDDC3 UBE2E3 SLC35B4 PPP6R3 CFL1 MYPOP MAP9 NFATC3 CATSPER3 BRMS1L PHF6 CTDSPL2 OTUD4 UBN2 GTF2E2 STK40 URI1 ABI1 KBTBD2 CS MLEC L3MBTL1 KATNAL1 SEC22A RNF139 PPP2R5A SPIN1 VPS13B NEU3 ZNF749 RNF14 ZSCAN5A CHRAC1 AASDH SETX DEDD EVI5 DET1 JAKMIP2 RAB2A ZNF574 MSH6 ASXL1 ARL2BP DNAJB12 ABRAXAS1 PARP15 CNPY3 EPOR NADK KPNA5 COPG2 COQ10A TOB1 SLC25A3 CHAC2 HDAC6 ZNF557 BBS10 DPYD ATG10 CD55 CCNYL1 SPRING1 ASB7 KLHL24 PDCD2 RAB40C MTMR6 PCDH9 FEM1A DNM1L NUP58 VKORC1L1 RTN3 TESK2 ZNF519 CUL5 NME6 DAG1 ATP5F1B UBE2S UBAP2 PDP1 AMD1 SIVA1 CCT8 AGO3 CEP128 PPRC1 SLC35E2B RTN4 RANBP9 TBC1D17 FANCG SLC30A1 JPT1 PANK3 NCOA2 SND1 ENSA ZNF584 RAB5B CACUL1 SKIL DPY19L3 CNIH1 ZDHHC5 WBP1 PSMG2 IFT57 MLLT10 AAMP
